Paper: PMC7870953 (part 4 of 4)
Source: Rummagene, which extracts columns of genes from supplementary tables. Genes are given as human symbols even where the study used another organism, and not in the table's order.

Column: 41540_2021_169_MOESM6_ESM.xlsx-STAD-Top_TFs_Context-restricted
Caption: gene (see Methods), and ranked TFs by the number of target genes. The top 1**5**  Supplementary Data 5
Genes (100): ZNF541 AHRR ZNF311 ZNF581 ZNF717 ETV1 ZMIZ2 TGIF1 PITX1 FOXE1 FOXA1 HOMEZ ZNF655 TOX4 CREB3 ZBED1 GATA4 FOXC1 MXD1 ZNF827 NFE2 NKX6-1 CAMTA1 MTA3 NR0B2 SP2 SOX8 YBX3 BARX2 SOX13 RUNX1 ATF4 BHLHA15 NFYC THAP12 HES7 ID1 NPAS2 TBX15 ATF1 DNAJC1 PPARG NR1H4 IRF5 THAP2 MEIS2 SOX2 GLIS3 SOX14 ZNF778 ESRRG GATA5 ZBED3 HMGXB3 BMAL2 FOXN1 SMARCE1 ZNF76 TOX3 SOX6 PAX8 ONECUT2 NEUROD1 SMAD3 TCF7L2 ZNF512 NR1H3 OSR2 NKX2-5 CERS5 DMRTA2 MYRF ZNF487 ZBTB18 ETV5 CERS2 TBX10 RFX2 ZNF18 MIXL1 TBX19 CERS3 ZNF114 GFI1B MLX PTF1A ZNF281 MAFG TFCP2L1 HHEX CREB3L3 IRF8 ZBTB2 SREBF2 PRDM16 RORC CTCFL ZBTB48 CERS6 ASCL1

Column: 41540_2021_169_MOESM6_ESM.xlsx-STAD-Top_TFs_Differential_network
Caption: gene (see Methods), and ranked TFs by the number of target genes. The top 1**5**  Supplementary Data 5
Genes (99): SIX4 LMX1B PRDM16 SOX8 TCF7L2 ETV1 ZNF114 RUNX1 HOXA3 HOXB13 DLX2 NKX2-1 CERS2 AHR CTCFL SOX2 NKX2-5 NPAS2 HOXC4 BMAL2 ZFP57 SMARCE1 SHOX2 HMGXB4 GLIS3 PAX8 FOXA1 ZNF682 SOX21 VAX2 ESRRG ZBTB48 GATA4 ZIC1 NKX6-2 ZNF281 MEIS2 HOXA1 ZNF512 ZNF300 ZFP42 HOXB9 NKX3-1 DNAJC1 ZNF655 ZNF274 ETV5 CREB3L3 NFKB2 SOX6 ZNF502 HOXA7 SOX13 PAX6 POU3F3 CERS3 OSR2 TOX3 DMRTA2 PTF1A ZNF691 ATF1 ID1 ZNF813 ZNF714 ZNF827 ZNF75A LIN28B NKX6-1 DLX6 HES5 MYCN FOXI1 PITX1 TBX5 NEUROD1 ZBED3 IRF8 TFAP2C FOXL2 IRX5 TBX10 RARG TP63 HHEX ZNF90 FOXE1 FOXL1 ISX TBX15 EVX1 GATA5 NKX2-2 ELF4 FOXN1 CERS6 SOX14 SP8 ZBTB2

Column: 41540_2021_169_MOESM6_ESM.xlsx-STAD-Top_TFs_Most_significant_change_in_expression
Caption: gene (see Methods), and ranked TFs by the number of target genes. The top 1**5**  Supplementary Data 5
Genes (100): BCL11B ZNF569 IRX1 NRF1 CERS4 ZGLP1 RXRB ZNF287 ZNF626 ZNF682 ZNF135 ZSCAN9 ESR1 ZNF740 E2F8 FOXA2 MYRF ZNF559 ELF4 SP1 LCOR ZSCAN18 KLF5 PPARG POU2F1 CREB3L3 PRDM1 ZNF540 MECOM ZNF354C NFE2L3 ZIK1 ZNF425 SOX9 HNF4G PIAS1 ZNF263 ZNF610 ZNF606 KLF3 GATA4 FOXA3 TCF21 SALL2 ONECUT3 ZNF576 ZNF627 NKX2-3 FOXP4 FOXF1 ZNF446 FOXQ1 TUB PDX1 ZNF296 HNF1A NFATC2 BMAL2 ISL1 ZNF460 ZNF418 ZKSCAN4 ZNF76 HOXB5 KLF2 FOXF2 NPAS2 RREB1 NR0B2 ZNF471 ZNF18 AR GATA6 CERS5 ZBTB7A BARX1 TCF7L2 SOX18 REL ZNF420 CREB3L1 SP2 THAP3 ZNF140 MNX1 NFAT5 CDX2 ZFPM1 ONECUT2 NCOR1 ZBTB14 ZBTB20 ZBTB48 HNF4A ZNF212 MXD1 PITX1 AHR HMGA1 ETS2

Column: 41540_2021_169_MOESM6_ESM.xlsx-STAD-Top_TFs_Simplified-InPheRNo
Caption: gene (see Methods), and ranked TFs by the number of target genes. The top 1**5**  Supplementary Data 5
Genes (100): FOXM1 ELF4 ZNF418 ELF3 ZSCAN30 NPAS3 REL MECOM FOXQ1 MYB RELB TUB ZNF606 RUNX1 RUNX3 ARNT2 HNF1A PEG3 ZSCAN18 ZNF32 ZNF512 SALL2 HOXB5 ZBED4 NFE2L3 VDR ZNF471 ZNF302 MBD3 ZNF415 ZNF600 RXRG HMGA1 POU6F1 TEAD4 ZNF671 GATA6 ELF1 CDX1 KLF15 ZGLP1 ZFP90 ZNF610 RCOR1 FOXA3 HNF4A KLF5 RXRB PPARG ZNF446 ZNF181 ASCL2 IRF1 SP140L ZNF559 MYBL2 HOXB9 RREB1 ZNF540 SP1 ZNF132 ZNF76 AHR HOXB6 ZNF569 ZNF441 FOXA2 ZNF24 MYT1 CDIP1 PITX1 TEF CERS4 ZNF25 ZBTB47 PLAGL2 E2F4 KLF3 ZNF334 EHF MXD4 HNF4G BMAL2 ZNF135 DEAF1 E2F8 THAP3 ZNF84 ZNF404 ZBTB4 E2F2 EBF4 STAT6 ETV7 CDX2 ETV6 THAP7 ETS2 OVOL1 MXD1

Column: 41540_2021_169_MOESM6_ESM.xlsx-TGCT-Top_100_TFs_InPheRNo
Caption: gene (see Methods), and ranked TFs by the number of target genes. The top 1**5**  Supplementary Data 5
Genes (100): E2F4 ZBTB41 RUNX1 NR3C2 SATB2 DNAJC1 HMGA1 ZNF296 ZNF25 ZBTB7A ZEB2 GRHL2 HIC2 EHF E2F2 E2F6 NKX2-1 YBX3 NR5A2 TEAD2 HNF4G MEIS3 NRF1 UBTF ZNF532 ZKSCAN1 OVOL2 CERS2 TFAP4 RREB1 PPARA VDR ELF1 MBD3 ZBTB47 BHLHE41 TCF3 ZBED2 FOXA1 TEAD4 BHLHE40 ZNF563 ZBTB4 FEZF2 SP100 NFIC ZNF692 DNAJC2 HMGB2 ZBTB20 ZNF335 ATOH1 SSRP1 AFF1 ZEB1 CREB3L1 THRA SALL2 ZNF423 KLF15 EMX2 OVOL1 ZIC3 AFF4 ELF3 MYCN ZBTB42 AHR MXD3 IRF6 RORC CUX2 ZGLP1 FOXM1 SPI1 NEUROD6 RCOR2 MYBL2 E2F1 NFKB2 FOXP1 ZNF524 KLF5 SPDEF SOX15 RERE POU2F3 NR1I3 HOPX STAT6 TSC22D1 ATF1 PRDM1 JARID2 ZBTB7B CERS5 SNAPC4 RARG DMTF1 TUB

Column: 41540_2021_169_MOESM6_ESM.xlsx-TGCT-Top_TFs_MRA; 41540_2021_169_MOESM6_ESM.xlsx-TGCT-Top_TFs_Context-specific
Caption: gene (see Methods), and ranked TFs by the number of target genes. The top 1**5**  Supplementary Data 5
Genes (100): ATF4 E2F5 HSF2 ELK1 MLX SOX13 TSC22D2 ZFTA NFYB TTF1 THAP1 RXRA ZNF516 MTA3 BCL11A ZXDC HOMEZ NR0B1 NFE2 SREBF1 MXI1 HMGXB3 ZNF232 SMAD3 MAX RELA NR2C1 TFAP2E THAP12 MESP2 LITAF TCFL5 ZBED1 FOXK2 MXD1 MITF NRF1 HMGB3 PMS1 CARHSP1 ZSCAN31 IRF9 TBX6 CREBZF LIN28B ELF2 MTA2 TOX2 NHLH1 NSD2 GATAD1 RARB ZBTB18 TOX4 PINX1 MYCL ZNF35 ATF7 GTF3A TP73 E2F6 NPAS1 PLAGL1 FOXO1 HMGB1 TRERF1 TFCP2L1 SMARCE1 EAF2 TFDP1 HMBOX1 MBD4 FOXN3 FOXO4 ZNF652 GMEB1 UBTF ZNF18 ZBTB33 ZMIZ2 IRF5 GATA5 RFX2 SALL4 SUB1 JDP2 RFX5 HOXD1 CREB3L2 SOX15 MEF2B HMGB2 TP53 LEF1 YBX2 PKNOX1 TFEB NFE2L1 PREB TCF7

Column: 41540_2021_169_MOESM6_ESM.xlsx-TGCT-Top_TFs_Context-restricted
Caption: gene (see Methods), and ranked TFs by the number of target genes. The top 1**5**  Supplementary Data 5
Genes (100): LEUTX ZNF174 ZXDC MITF NFYB NR4A2 CAMTA2 RERE VSX2 CREM THAP4 SUB1 BACH2 NFIL3 ELF2 MAFF TCF23 RFX1 RFX2 ZNF343 SP7 IRF6 NKX2-2 THAP12 ATF4 TOX4 ZNF311 ZNF717 RXRG CREB3L4 ZBTB49 MBD1 TADA2B AR SRF LCORL ZSCAN5A DMRTA1 ELK1 RHOXF1 HMGB2 ZBTB17 RHOXF2 NR1D1 SOHLH2 ZBTB42 TEF MXI1 FOXK2 ZBTB46 ZNF512 FOXO6 AP5Z1 SNAI3 ZNF354B YBX3 LHX2 FOXD2 TCFL5 ZBTB14 ZNF746 RFX4 MYNN FOXL2 ZNF683 ZNF790 SREBF2 DMRT3 TBX19 SNAI1 ZNF619 MSX2 BHLHA15 CREB3L3 ZNF35 ZSCAN16 ZNF662 NFX1 TCF3 PAX2 TP53 NHLH1 ZNF800 SMAD2 ZNF202 MBD4 KDM5C ZNF487 ZNF449 ZBTB40 E2F1 TP73 PAX8 ZFY EGR3 TBX6 ZNF691 NR0B1 E2F5 FOXN4

Column: 41540_2021_169_MOESM6_ESM.xlsx-TGCT-Top_TFs_Differential_network
Caption: gene (see Methods), and ranked TFs by the number of target genes. The top 1**5**  Supplementary Data 5
Genes (99): ID4 KDM5C NR4A2 NHLH1 ZNF683 NFX1 EGR3 RFX1 PAX8 PAX2 ZNF433 CREM GLI4 NKX2-8 ZNF133 MSX2 TP73 RFX4 KDM5D FOXO3 SREBF2 ZNF789 ZNF440 ZNF696 TWIST1 ZNF174 ZIC1 NR5A2 NR0B2 BHLHA15 TEF HOXB9 ZNF512 ZNF746 NKX2-2 TADA2B ZNF415 ZBTB14 ZFY FOXO6 MXI1 ZBTB17 HMGB2 AP5Z1 ZNF517 THAP4 FOXN4 IRF6 ZNF576 SNAI1 MBD4 FOXL2 FOXP1 ZNF662 ZNF343 TBX6 BHLHE41 TBXT HOXC9 E2F1 YBX3 FOXD2 HOXA4 ZBTB46 NR0B1 LHX2 RERE ZNF784 RXRG NR4A1 MYNN KLF5 ZNF691 TCF3 NR1D1 DMRT3 ZNF75A MBD1 AR ZBTB42 NFIL3 MAFF ZFP64 RHOXF1 ZNF707 CREB3L3 SMAD2 DMRTA2 ZNF300 ZBTB40 RORC ZNF202 ZNF800 CREB3L4 SRF TFCP2 MITF BARX2 HOXA2

Column: 41540_2021_169_MOESM6_ESM.xlsx-TGCT-Top_TFs_Most_significant_change_in_expression
Caption: gene (see Methods), and ranked TFs by the number of target genes. The top 1**5**  Supplementary Data 5
Genes (100): CUX2 NFIC MYBL2 KLF9 ATF6 ZSCAN25 SETDB1 GATA4 POU5F1 LIN28B EHF HMX1 ZBTB7A ALX1 AHR TULP3 BCL6 REPIN1 ZNF212 MIXL1 ZSCAN2 TCF3 TBXT ZNF263 PHOX2A ZNF496 ZNF300 KDM5A ZSCAN10 PPARA ZNF334 NANOGP8 GLI2 ZNF335 ZNF84 NRF1 ZNF729 ZBTB46 ZNF682 PEG3 TEAD2 ZNF232 DNAJC2 BARX1 ZNF559 E2F1 ARID3A PGR TEAD4 ARID3B ZNF93 ZFP42 ZNF800 GLI1 RCOR2 RELA JARID2 CDX1 RORC ZBTB20 HIC2 ZBTB7B ZNF560 ZBTB41 MYCN HNF4A ZIK1 VENTX ZNF502 NR5A1 HIVEP2 IRF6 NR2C1 OTX2 ZNF676 NR3C1 NR6A1 NR4A2 MXI1 SOX17 FOXG1 ZBTB38 BHLHE40 ZNF114 ZFP91 PRDM14 NANOG PIAS4 SNAI1 SALL4 TGIF2 SOX15 PINX1 ZNF586 ZNF256 HMGB3 HMGB2 FOXH1 LIN28A ZNF41

Column: 41540_2021_169_MOESM6_ESM.xlsx-TGCT-Top_TFs_Simplified-InPheRNo
Caption: gene (see Methods), and ranked TFs by the number of target genes. The top 1**5**  Supplementary Data 5
Genes (100): KLF9 TGIF2 ZNF600 RORC MXD3 ZNF540 SP1 HOXB9 MYBL2 OVOL2 MXD4 DEAF1 HES2 HMGA1 POU6F1 DNAJC2 RCOR1 E2F2 FOXM1 BMAL2 ZNF423 EHF RORB AFF4 E2F1 STAT5B ZNF471 PKNOX2 PEG3 TUB ZEB1 ZEB2 ELF1 HMGB3 ZBTB16 E2F4 PITX1 TEAD3 HLF STAT6 YBX1 ELF3 CDIP1 NFE2L3 MEF2C OVOL1 AHR TEF E2F8 FOXP1 ZBED4 TFAP4 IRF6 ASCL2 KLF5 ZBTB47 ZNF671 ZSCAN30 GRHL2 ETV7 TCF3 NPAS3 VDR ZNF552 RUNX1 ATOH8 TSC22D3 ZBTB7B ZNF25 ELF4 GATA6 RCOR2 ZNF84 FOXA1 MYB HMGB2 MYT1 NR3C2 ZNF24 PLAGL2 MBD3 TSC22D1 SATB1 ZNF441 ZHX3 RREB1 TEAD4 SMAD9 TCF4 NFKB1 ZSCAN18 ZBTB42 ZBTB4 ARNT2 SALL2 REL KLF15 E2F3 ZNF296 NSD2

Column: 41540_2021_169_MOESM6_ESM.xlsx-THCA-Top_100_TFs_InPheRNo
Caption: gene (see Methods), and ranked TFs by the number of target genes. The top 1**5**  Supplementary Data 5
Genes (100): ZBTB4 ZNF319 RUNX1 ZBTB2 ATOH8 ZNF563 ZNF76 OVOL2 CREBL2 KLF5 ZEB2 CDIP1 PRDM8 HOPX ZNF281 NR3C2 GLI2 NKX2-1 ELF4 JARID2 CSDC2 IKZF4 ELF3 DEAF1 MEF2C IKZF2 BCL6B PBX3 CREB3L2 RXRG PRDM1 RREB1 CERS2 FOXN3 TCF4 AHR TFAP2A GRHL2 POU6F1 SATB2 BMAL1 FOXN2 VDR ZBED2 LHX2 MYBL2 NEUROD6 TUB HNF4G CERS4 MYB RORC VAX2 FOXE1 ZNF25 TEF PITX1 ELK3 TBX3 HMGB2 NR1I3 AFF1 ZNF540 ZBTB35 MYC HHEX ZSCAN18 E2F8 MITF TOX3 PAX8 NPAS3 MXD4 ZBTB47 FOXM1 FOXA1 BHLHE41 RCOR2 ZGLP1 ZNF552 ID4 ZEB1 TSC22D1 ZNF691 ZBTB42 ZBED4 MAZ NR1H2 ZNF524 MEIS1 BMAL2 E2F2 POU2F3 CREB3L1 E2F1 THAP3 MEIS3 SALL2 SPDEF ZNF296

Column: 41540_2021_169_MOESM6_ESM.xlsx-THCA-Top_TFs_MRA
Caption: gene (see Methods), and ranked TFs by the number of target genes. The top 1**5**  Supplementary Data 5
Genes (100): PKNOX1 MYBL1 SOX13 NKX2-8 PRDM8 SUB1 NSD2 ZNF219 ZXDC FOXC1 HMGXB3 HMGB3 GLIS3 YBX2 HMGB2 FOXN3 NPAS1 GATA5 MAX ZFTA RFX2 MTA3 NR3C2 ZNF114 ZBTB18 SALL4 RARB GLI2 EAF2 FOXO1 ZNF516 ATF7 MEIS1 CARHSP1 TBX6 ATF4 JDP2 TFAP2E ARID5A BMAL1 ZNF143 HSF2 MYC MEOX2 NKX2-1 MITF SMAD3 PRDM16 ZIC2 HES1 THAP12 TP73 DRGX TFEB LEF1 ZSCAN31 NR2C1 HOXD1 LITAF ZNF652 TOX2 MYRF NFYB NFE2L1 CREB3L2 CEBPA ZBED1 MXI1 RXRG MYCL SREBF1 ELK1 TSC22D2 THRB NR0B1 FOXJ1 NPAS2 PINX1 TFCP2L1 ARX HOPX FOXO4 TCFL5 IRF9 NFE2 TSC22D1 BCL11A DMBX1 MAFA HOMEZ ZBTB7C PBX3 TRERF1 NKX3-2 MTA2 NFIA ZNF319 PLAGL1 RXRA MLX

Column: 41540_2021_169_MOESM6_ESM.xlsx-THCA-Top_TFs_Context-restricted
Caption: gene (see Methods), and ranked TFs by the number of target genes. The top 1**5**  Supplementary Data 5
Genes (100): GLIS1 ARNT2 RFX2 TEAD2 HSF2 TBX1 ZBTB7C LHX2 DMRT1 IRX2 VENTX MESP2 CREB3 TGIF2 NKX2-3 CREB3L1 ZNF589 MITF MECOM NR0B2 ZFP57 BARX2 ZNF586 GBX2 IRF6 VDR NKX3-1 ETV1 DMRTB1 HES6 ZFY MYCN POU6F1 YBX1 ATOH8 TBX5 PLAGL1 ISL1 HAND2 ZNF880 ZNF846 LEF1 PKNOX1 HOXD1 ZNF552 IRX3 CERS4 ATF5 TBX19 GLIS2 E2F4 ASCL2 HES7 OVOL1 MEIS2 ZNF114 VTN PPARG RHOXF1 ZNF208 HOPX LBX2 NPAS2 AFF3 ARX FOXP2 TP63 PAX9 NFATC2 ZSCAN4 MAFA ZSCAN31 BARX1 GLI3 ID2 MAF FOXI2 SOX15 MBD2 MYRF TBXT SOX9 TULP3 SOX3 ESR1 MTA3 KDM5D TOX2 NKX6-1 SOX8 ZFP69 MAX LHX6 RORC FOXM1 ZNF90 AFF2 CSDC2 SOX13 ZNF215

Column: 41540_2021_169_MOESM6_ESM.xlsx-THCA-Top_TFs_Differential_network
Caption: gene (see Methods), and ranked TFs by the number of target genes. The top 1**5**  Supplementary Data 5
Genes (98): HOXA5 GLIS1 MYRF MAFA TOX2 ZNF114 ARNT2 MLXIPL SOX8 FOXM1 CSDC2 NKX6-1 CUX2 IRF6 FOXA1 VDR MEIS2 MIXL1 ZNF93 NR0B2 ZFPM2 ZNF552 SOX9 ZNF443 ZBTB7C NKX3-1 ZNF107 HOPX RFX2 POU3F1 PKNOX1 ZNF586 CREB3L4 TGIF2 NPAS2 ZFP57 GLIS2 GATA3 TULP3 MYCN ZNF85 ATF5 MECOM BARX2 ZNF880 VTN MBD2 ZNF319 MESP2 HES6 NR2F1 ARX ZNF563 SOX3 TEAD2 CERS4 ZFY GBX2 TSHZ3 RORC E2F4 ATOH8 GLI3 LHX2 VENTX AFF2 TBX5 ASCL2 ESR1 KDM5D ETV1 ZNF560 ZNF682 TP63 MAF ZNF676 PLAGL1 ID2 RHOXF1 DMRT3 ZNF90 DMRT1 FOXI2 TBX1 ISL1 POU6F1 NKX2-3 AFF3 FOXF1 YBX1 OVOL1 IRX3 IRX2 RCOR2 PAX9 MITF HAND2 ZNF600

Column: 41540_2021_169_MOESM6_ESM.xlsx-THCA-Top_TFs_Most_significant_change_in_expression
Caption: gene (see Methods), and ranked TFs by the number of target genes. The top 1**5**  Supplementary Data 5
Genes (100): BHLHE41 MITF NPAS3 ETV5 ZSCAN18 GLIS3 HEY2 E2F8 SATB1 TFAP2A TBX3 HOXA1 HOXB3 HHEX RCOR1 ATOH8 HOXC4 HOXA10 SP5 PBX3 OTX1 ZIK1 CREB3L2 FOXE1 ZBTB2 HOXC6 MYC WIZ PAX8 TFE3 ID4 ZIC2 ZNF772 ZNF680 ZNF274 MAZ ZNF431 TOX3 HOXA6 IRX5 PRDM1 NKX2-1 NR3C2 SOX13 GLI2 SOX2 CREBL2 MTA2 ZNF676 RXRG ZNF585B DBP NR1H2 ZNF319 FOXD3 JARID2 NKX2-8 HNF4G ZNF90 ZNF563 ZNF671 ZNF440 HOPX HOXC11 SPDEF AFF1 E2F2 ZNF281 TEF ZNF626 PPARD ZFHX3 ZNF552 HOXB9 FOXA1 ZNF540 MYBL2 SALL1 HOXA5 IKZF2 ZBTB46 NPAS2 CERS4 FOXM1 IKZF4 ID2 ZBTB7C MNX1 ZBTB4 ZNF114 MEIS1 MYB ZNF135 PITX1 PRDM16 ZBTB47 ZBED2 ZKSCAN1 FOXI2 HOXA3

Column: 41540_2021_169_MOESM6_ESM.xlsx-THCA-Top_TFs_Simplified-InPheRNo
Caption: gene (see Methods), and ranked TFs by the number of target genes. The top 1**5**  Supplementary Data 5
Genes (100): PKNOX2 SMAD9 RORB ZNF471 TEAD4 ETV7 ZNF552 ZNF404 STAT5B KLF9 RXRG ASCL2 MEF2C ZNF540 MXD4 DEAF1 ZNF671 YBX1 SATB1 CDX1 VDR IKZF4 RORA RCOR1 CAMTA2 ZNF415 NPAS3 ID4 TSC22D3 CREBL2 HLF ELF4 ZSCAN18 HMGB2 IRF1 PITX1 TFE3 EBF4 MYB ZBED4 NR3C2 TGIF2 MYC ZBTB16 HES2 ZNF132 KLF15 TFDP1 ZBTB4 BMAL2 TFEB AFF1 ZNF512 ZNF296 E2F1 TFAP4 CDIP1 ELF3 ZHX3 TSC22D1 ZEB1 HOXB9 SALL2 MYT1 RUNX3 FOXM1 MYBL2 E2F2 ATOH8 E2F8 ETV1 ZNF600 HMGB3 OVOL1 ARNT2 POU6F1 KLF5 ZBED2 HMGA1 TCF4 TEF SP6 PLAGL2 CERS4 ZNF25 RXRB ZNF441 PEG3 PITX2 ZSCAN30 BHLHE41 ZNF302 NFE2L3 HNF4G EHF TUB ZBTB47 PBX3 MECP2 NSD2

Column: 41540_2021_169_MOESM6_ESM.xlsx-THCA-Top_TFs_Context-specific
Caption: gene (see Methods), and ranked TFs by the number of target genes. The top 1**5**  Supplementary Data 5
Genes (100): EAF2 TBX6 MTA3 THAP12 RFX2 ZBED1 BMAL1 TSC22D1 GLI2 NFE2 TSC22D2 ZSCAN31 LITAF NKX3-2 NPAS2 PRDM8 GATA5 MAX ZNF319 MAFA FOXC1 RARB HMGB3 HOXD1 PBX3 NKX2-1 NFE2L1 PLAGL1 SREBF1 PRDM16 ZNF652 TRERF1 HOPX FOXO4 SUB1 LEF1 HES1 MXI1 SOX13 MEIS1 RXRG HSF2 ATF7 HMGB2 DRGX YBX2 MYC ELK1 SMAD3 NFIA SALL4 TFCP2L1 JDP2 ZFTA MTA2 MEOX2 ZXDC ATF4 HMGXB3 ZIC2 MITF ZNF219 TCFL5 GLIS3 HOMEZ NKX2-8 CARHSP1 MYRF FOXN3 MLX NSD2 NPAS1 NR3C2 NR2C1 ZFP69 ARX ZNF114 CEBPA TOX2 MYCL BCL11A MYBL1 NR0B1 TFAP2E FOXJ1 ARID5A ZBTB18 IRF9 ZBTB7C FOXO1 NFYB ZNF516 TP73 PINX1 PKNOX1 ZNF143 RXRA CREB3L2 DMBX1 TFEB

Column: 41540_2021_169_MOESM9_ESM.xlsx-SALL2_targets-target_gene
Caption: discovery rate p* < 0.05 for these gene sets (Fig. 5 and Supplementary Data **8**)  Supplementary Data 8
Genes (235): C3orf18 CPE PNMA2 MPDZ SLC35D1 BEX1 CRMP1 MRFAP1 HPCAL4 ABI2 CSPG5 ZDHHC22 GPR12 DISP3 TMEM108 ITM2A MARCHF11 GFAP CEACAM1 GRIK4 BRD3OS CBLC TLNRD1 TRPC1 HEBP2 MAP1A TBC1D8B PRAF2 VASP GAREM2 TTLL1 RADIL STOX1 RASSF6 MOBP GPR157 EFNB3 FHL2 SLC29A4 PI4K2B PEG10 GSG1L KDELR2 AMER2 PLEK2 CRTC1 SMAGP GET1 MAPK8IP1 SBK1 FXR2 AQP4 KCNMB4 ALG3 TSPO TNFRSF10A PCYT1B FAM229B NAP1L3 ASTN1 ASPNAT DSCAML1 GRIK5 KCNH3 NES STK38 ERBB4 LRIG1 SLC25A10 TAF9B CADM3 C14orf132 PNMA1 ZNF853 APBB1 RASSF2 KIF5A DCLK1 RNF149 BACE1 SCML1 IGDCC3 YPEL4 CCAR2 GPR173 DIPK1B MVB12B NRCAM SPTBN4 CNTN2 VASH1 TUBG2 SLITRK3 GRID2 BEND5 C1QL2 PTPRA LRRC3B BIRC3 TM6SF1 LAD1 MOCOS IPO13 CERS1 MAP2K3 SLC32A1 HTATIP2 BAALC PJA1 CDK14 LDLR CNGA3 CAND2 MAPT PTPRT PFN2 CXXC4 EPN2 MPP2 GFUS RAB39B BACE2 TMEM255A GRIA1 CDH2 CASKIN1 ARL8A NLGN2 GRM3 POLR1D PNMA8A TMEM214 RGS8 TMEM170B RND2 GNL1 PACSIN1 RIMKLB CHMP4C CLIC1 JPH4 CTNND2 RNF187 ULK2 PCDH10 PIANP GPSM1 DPYSL3 MAGI2 RAB6B KCNN1 TCEAL6 DTX3 ARL14 DLG4 KCNIP3 HSDL1 DPP10 ELMOD1 ANXA4 ADGRB1 TLCD5 CYP46A1 MYL6B ABCC3 B3GNT3 PEA15 BMERB1 RNF180 SQOR SMARCD3 NIPAL1 LTBR CRYBG2 FBXW11 GABRG1 CNR1 LRRC4C BRINP2 GPC5 ABHD4 KDELR3 ENDOU TUBA1A GRIA2 DNAJB5 TRO PMM2 CARD16 DNAL1 SERINC2 KCTD2 TFB1M CADM2 SNAP25 ADD1 ANK2 SLC30A7 SAA1 SPARCL1 TTYH2 ERP44 IL1R2 SNRPN ATP1A2 BEX3 LCN2 LRRN3 SEZ6L KIF1A DAAM2 RGL1 TCEAL3 OAZ2 CPEB1 DNAJC18 LLGL1 SLC35C1 STUM STAP2 LAMA3 LIX1 PLP2 USP11 ABCA3 LRRN1 SCN1A PALM CDH20 SCN4B MORN4 ADCY8 ARMCX1 NACAD KIRREL2

Column: 41540_2021_169_MOESM9_ESM.xlsx-TUB_targets-target_gene
Caption: discovery rate p* < 0.05 for these gene sets (Fig. 5 and Supplementary Data **8**)  Supplementary Data 8
Genes (231): RNPEP APLP1 JPH4 GPR173 SCRN1 TMEM35A PCSK1N OAZ2 SH2D4A ADGRB3 CERS1 SLC10A4 DIRAS2 PLS1 PRKD1 PCYT1B GNAZ TSPYL4 CHGB PHF21B CDS2 DTX3 WASF3 TAGLN3 KCNH3 DCLK1 AMIGO1 TAFA4 SNRPN SCG3 SEPTIN3 CHRNB2 RNF43 FLRT1 FBLL1 ISG20 ADGRA1 SORCS3 DNAAF9 KCNQ5 BEX1 SPEG TTLL7 CBX6 SYT3 MAPK10 LRCH2 SCAMP5 LYNX1 PI4K2B VASP PIANP NADK FRRS1L APBA2 TLCD5 TMCC2 COLGALT2 PFKM GABRA1 IQSEC3 SRGAP3 RILPL1 ARHGEF4 PELI3 SUGP2 NPY ASB1 RIPPLY2 DPP6 AMER2 WASF1 GRIK5 SNCB PNMA3 MAPK8IP1 FAM181B SYT9 TMEM179 MYH7 USP46 CMTM8 MAGI2 NOS1 SCN2A MYEF2 TMEM59L ADCY2 MPDZ IFITM2 RADIL NFASC ARC RND2 INA PDZD4 CARD10 CDH22 FTO ARHGEF25 MEGF10 TIAM1 TMEM184A TMEM198 SYNGAP1 CA10 DCLK2 RAB28 TMEM151B PSIP1 TMC5 VWA5B2 PCSK2 MAPRE3 HCN4 FAM219A RUNDC3A SMAGP KIDINS220 KIF1A NRSN1 BCL3 PLEK2 SACK1H ADGRB2 CNIH2 LMO1 DLGAP1 ULK2 EXTL1 NALCN UNC80 PPP2R2B GABRB3 ATP2B3 RNF180 RTL5 LSR PRRT4 CACNA2D3 PACRG UNC79 GALNT13 ATCAY C3orf18 FXR2 SPOCK3 CYP46A1 MST1R FBXW11 IER3 RASGEF1C ATRNL1 FAXC GRIK2 LRRTM3 MDGA1 RNF144A PNMA8B KCNB1 CMTM5 PGBD5 MAP6 ZNRF2 SLC35D1 KCNQ2 GPR162 PPM1E GSDME SH3GL3 CAND2 RAB9B AMER3 PRAF2 NTSR2 PLP1 CNTN2 MSANTD4 RIT2 CLVS2 KIRREL3 PTN RER1 CNTFR IL22RA1 RNF112 RAB39B TARS3 SIGIRR TMOD2 DPYSL5 PCDH10 TCEAL2 DZIP3 SLC7A14 SRRM4 EFNB3 SLC23A2 NRXN1 FAM124A TRPC1 FNDC5 MGARP PHLDA2 DNER ASTN2 NALF2 CCDC136 IGSF11 S100A10 SNN PAK5 SLC35C1 LCN2 EPN2 CNKSR2 CFB TNFRSF10A SEPHS2 GPSM1 MPP2 NBEA B3GAT1 COPS7A GPR176 IPO13 SLC39A4 YPEL4 NDRG4 APBA1 C1GALT1C1

Column: 41540_2021_169_MOESM9_ESM.xlsx-RREB1_targets-target_gene
Caption: discovery rate p* < 0.05 for these gene sets (Fig. 5 and Supplementary Data **8**)  Supplementary Data 8
Genes (199): SGCB COA5 DLG4 TMEM35A STMN3 CMTM5 NUDT11 DCTN3 PTN NRXN2 SLITRK2 NHSL3 TCEAL7 RTF2 TMEM214 NRXN1 GPR12 SV2A APOL6 SLC35D1 IFI27L2 ZNF853 RAB39B ZDHHC22 NDP SPSB4 JUP GNL1 ERI3 PATJ PARD6A SEPTIN3 ARHGAP22 SLC32A1 SORCS3 C2orf80 ELMOD1 LRP5 VPS72 CD200 PAK5 CGRRF1 DPYSL5 CRMP1 SACK1G CLDN11 BEX5 EFNB3 TTLL1 NKAIN4 MT3 SEZ6L GABARAPL2 TMEM196 SHISA4 SRI DNER C6orf132 UGGT1 BAIAP2L1 ERLIN1 SYVN1 DIAPH1 GAP43 BEX1 GOLGA7 STMN2 ATP8B1 BRINP2 PCSK1N SMARCD3 FAM171B MARVELD2 DOK5 CPT1C MYL6B BAALC FAM216A BEND5 ZNF365 FAM181B MFF TRIM69 PIP4P2 PPP1R17 XDH HPCAL4 SNAP25 PNMA8A GPR173 C1QL2 SLC16A13 PKIA KIF3C SNCA STMN4 DPYSL3 PEX13 IDE KDM2A GPRC5D BRSK1 WDR36 AMER2 OCLN CACNG3 FAM229B PNMA2 NBEAL2 IGF2R RIPK1 PLPPR5 RBM47 BEX3 ROM1 PIANP GRIA4 LRRC4C OAZ1 LNX2 PFN2 SLC45A1 PEA15 NDRG4 PPP2R5B GPC2 ERN1 EPHB4 RND2 CD2AP TAPBP FAM219A ITM2C ROBO3 MSANTD4 CADM3 DIRAS2 PPP2R2B TMEM255A TIMP4 FAIM2 REEP2 SLC4A10 FURIN PPIL2 SCD5 FNDC3B GABBR1 ATXN7 RNF213 SCG2 MYH9 SCAMP5 FLNB HOOK1 ZCCHC17 EHMT1 CRYAB FMN2 KHNYN KCTD17 S100B CEND1 ANKEF1 ADGRB2 RAB11FIP1 PNMA8B FUNDC1 HSD11B1L DRP2 CFAP20 MORN4 NALCN CLDND1 BEND6 UBN1 KIF5A ENOSF1 RAB28 PSME3IP1 ENHO SH2D4A GPKOW DDI2 CCDC184 MAPRE3 RAB8A ENO2 KIFAP3 ARHGEF25 RAB33A P2RY12 GPR162 SVBP CDK2AP1 TMEM59L BRD3OS SYNGR3 PJA1

Column: 41540_2021_169_MOESM9_ESM.xlsx-KLF5_targets-target_gene
Caption: discovery rate p* < 0.05 for these gene sets (Fig. 5 and Supplementary Data **8**)  Supplementary Data 8
Genes (196): GNG7 IFIT2 TRH TLCD5 MAGI2 POLR1D COQ10A KCNK5 KRT80 P2RX7 ATRNL1 F11R TRIM23 SLC6A1 GRIK4 GRIA2 PKP2 PKP3 DTNA ADCYAP1R1 ARHGEF6 NAV3 SPINT1 EPCAM SLC12A8 CDC42BPG MAL2 KCTD2 ELMO3 NRG3 ATP8B1 NES TIMCC BCL10 KCNB1 IL22RA1 HEPACAM TTLL1 TLCD3B PPP1R3F OAZ2 SERP2 FADS2 DSC2 CADM4 BAIAP2L1 PPM1E EXTL1 SHISA4 SFXN5 TMEM41A FUT2 LIF ACTN4 CORO2A DSG2 SEZ6L ARMCX1 WBP2 BAALC PLEKHN1 TMOD3 PERP IFIT1 CNRIP1 TRIM29 PAWR KCNIP2 PLS1 ATP6V0E2 PTH1R ANKS1B NKIRAS1 ENHO BEST1 SLC45A1 PTPN3 SYT9 IFFO1 KCNC1 RGS12 CASQ1 LRRC4C SLC25A18 CDC42EP5 DUOXA2 TES ETNPPL DCLK1 PSD2 PRAF2 USP2 YDJC DSCAM FGFBP1 CLIC3 SLC39A4 CYP46A1 CNTN2 MAPT NUDCD3 MRAS KIFAP3 FAM3D POMGNT2 FHIP1A MDGA1 SFN LSR SYK VASP HSD11B1L RHBDL3 KEL RASSF6 SLC1A2 HDAC1 TMEM145 GRIA3 NBEAL2 FAT3 GPSM1 SCNN1A CNKSR1 SLC16A2 SPTBN4 SLPI KCNN2 ACTL6B ADGRV1 B3GNT3 ZMYND10 RPH3A DISP3 TNFRSF10A BRINP2 TNS4 PDLIM1 FNDC5 GFAP GET1 KCTD6 TMEM39A CLDN7 ALDH3A1 KCNIP1 SNX27 ASTN2 DCLK2 CCNL1 SNN ABRACL JCHAIN MPZL2 ARPP21 KIRREL3 CAPN1 CNN2 C3orf18 RADIL ATP2B2 B4GAT1 ZC3H12A NCAM2 APOE JUP EVPL MRO ABCA3 PRPS2 LAD1 SYT6 LRIG3 KRTCAP3 SMAGP IL17RE MALL SOD3 CORO2B NOB1 PHLDA2 ARL8A GPKOW METRN RTN1 MAP3K21 ITPR3 NOVA1 B3GNT5 LNX2 VXN HCN2 GRB7 ASTN1 ACSM5 GALNT3

Column: 41540_2021_169_MOESM9_ESM.xlsx-ZNF423_targets-target_gene
Caption: discovery rate p* < 0.05 for these gene sets (Fig. 5 and Supplementary Data **8**)  Supplementary Data 8
Genes (161): CRMP1 PNMA8B BEX1 ISG20 SLC35F1 SHISA9 SORBS1 PERP KCNN3 CNTN2 AK2 CABP1 LAMP3 FAM43B TSPYL4 LTBR ZCCHC18 KCNB1 JPH4 TIMP4 IL20RB UNC5A CLPTM1L CTNNA2 RHBDL3 NABP1 IGSF21 C2orf80 PLPPR5 LGI1 GPR157 PEX13 EPHB1 PTH1R DNM3 TNRC6C SORCS1 SEMA6D FAIM2 ANK1 PLP1 PLXNA4 PHYHIPL ATP1B2 IQSEC3 CDH22 PIANP CACNG3 HTATIP2 FAT3 ABAT ENOX1 NRXN2 NCAM1 DNAJC21 PRRG4 CNRIP1 NMNAT2 CACNG7 BRINP2 SFN NLGN4X CADPS SCN3B SCNN1B SNPH ATP2B3 GPR173 RNF149 NACAD IMPA2 DTX1 WSCD2 TMEM132B CLIP3 RAB9B GALNT8 MYL3 FAM131B INSYN1 VMP1 EFNA1 BMERB1 SEMA6A NLGN3 TMPRSS13 TRO CASQ1 CDC45 ADAM22 TMEM35A SAMD14 GRIK4 NES PI4K2B NOVA2 TMEM132E NKD1 TNXB SYNDIG1 SH3RF3 CYP27B1 VAT1L SORCS3 NRIP2 GRIK5 ASTN1 IGDCC3 KCNIP1 SERP2 CORO2B FMN2 FHL1 GNAO1 DSCAML1 CAPN12 JPH3 SHISAL1 LRRTM3 WSCD1 MPZL3 VSTM2B SEZ6L EDN3 NUDT10 SOBP SDC1 DISP3 ST6GALNAC3 AJAP1 CPT1C CALN1 SLC4A8 ENTREP2 CCDC136 GPR17 CACNG2 TAFA5 DUSP15 GRID1 TCEAL7 SYT11 DACT3 TMEM132C NAP1L3 VSTM2A FXYD6 CLVS2 ENOSF1 POLG2 PCDH10 FAM124A CACNG8 F11R LRRC4C MOCOS SLC50A1 PGM5 CCDC184 STUM AKAIN1

Column: 41540_2021_169_MOESM7_ESM.xlsx-Final_phenotype_relevant_TRN-Unnamed_0
Caption: Methods for details. In this application, the phenotypic label of each sample reflects its PAM502**6**  Supplementary Data 6
Genes (380): HASPIN KLK6 MSL3 CCNA2 ORC6 CA9 RFC4 LBR KIF18B DEUP1 AGR3 RBM38 LEMD1 PTX3 B3GNT5 RABEP1 SLC39A6 AMD1 IL22RA2 SCRG1 VGLL1 SRSF12 BPI STRA8 GABBR2 IGF2BP3 GSTP1 RNF182 KCNS1 MTHFD1L MAML2 CLCA2 STOX2 KRT9 HJURP SLC44A4 BUB1 CA12 ATP6V1C2 PRR11 FBN3 PGBD5 SMOC1 SRARP PLOD1 KCNK5 FMNL2 CHRM3 RAB6C SGO1 SLC6A2 HAPLN3 YEATS2 RARRES1 PDE7A SFRP1 TBC1D9 CLDN6 SLC7A8 ABCA13 DLGAP5 IL6ST CCNB2 PADI2 OCA2 MOB3B ZP2 SLC26A9 FGFBP1 RLBP1 SOSTDC1 NKX1-2 SLC6A14 CDCA5 ASPM TAFA3 PROM1 CENPW LMO4 CMC2 CTSV ZMYND10 PDE9A TAF4B NRTN NDC80 LY6D SLC7A13 NUF2 NUP93 KIF14 ERBB2 CA6 STAC SERPINB5 MAPT PRR15 ANP32E SKA1 CCDC170 PGAP3 BIRC5 KCNK15 IL12RB2 RAET1L KCNN4 PRSS33 KCNJ11 SCUBE2 DEK GSDMC ACADSB CENPA INPP4B SLC7A5 MAGEB4 RASGEF1C CCKBR GAL ZNF280B HID1 ARL9 GLYATL2 ATL2 VXN MGAM2 CENPO SKA3 HORMAD1 MICALL1 PI3 CDH3 INA AQP5 DNALI1 CRABP1 TTK KCMF1 CMBL MELTF TPX2 FDCSP CSRP2 SMC1B SFT2D2 MELK C5AR2 ANLN BLM AMER1 HRK CDC25A PUM3 SLC43A3 SIDT1 TMSB15A ACP7 CDH19 ANXA9 AGR2 KRT81 CRYAB HPDL SLC22A5 CDC20 CHST2 CEP55 CDCA8 CCDC82 PDSS1 CAMKV S100B MTFR2 CBX2 SLC6A15 RUMY2 KIF2C PRKX EPHB1 PIMREG SKP2 SEPHS1 MID1 TRIM29 MARCO KLK5 CDCA3 TTLL4 PLK1 ROPN1B EXO1 NCAPD2 GREB1 MRAS CYP27C1 NPM2 MIA SBSN S100A8 NXNL2 PSAT1 UGT8 PRSS3 PPP1R14C DEPDC1 KRT16 NT5DC2 USB1 AUNIP OLAH MATN4 KLHL34 PRTFDC1 CXXC5 NCAN DSC2 FBP1 NRG2 GPSM2 CDKN2A UBE2C GINS1 C11orf86 SACK1D STMN1 TRIM2 PNMT CDK2AP1 SUV39H2 WNT6 DNER GPM6B ABTB2 DSCC1 SCEL EZH2 STIL PELI1 PALS2 PCDH8 PHGDH MMP7 IGSF23 HRCT1 A2ML1 ORC1 ST8SIA1 DONSON ERICH5 FZD9 FANCA CCDC125 ZNF462 NCMAP ITPRID1 KIFC1 TTC36 CXCL5 GABRP CTPS1 CDCA2 AURKB RGMA KCNG1 LCT KCNQ4 IFRD1 ROPN1 THSD4 NCK2 CENPN PNMA3 FRMD3 CHEK1 IGF2BP2 GPR156 TMCC2 SLC15A1 RAD51AP1 UBASH3B KLK8 RHOB TICRR GJB3 POLR2F LPO PRSS12 ERBB4 MLPH DCPH1 CFAP99 CDCA7 FABP7 NAT1 CLCN4 IMPA2 FSIP1 OPRK1 GFRA3 CT83 TIMCC ACTR3B DKC1 LPIN1 DDN NCAPH GPR160 PAPSS1 SHC4 TTC6 AURKA CYP39A1 KBTBD12 GPR12 C1QL2 RHCG MCM10 ART3 C10orf90 PTCHD1 RUMY1 ST3GAL6 NCAPG CCNE1 ATOSA SEC14L4 GDF5 COL9A3 C1QL4 SMCO4 ACE2 CHI3L2 TTC8 EGFR STARD3 SRPK1 RGR MCM7 KDM4B C6orf15 TIGD2 BLACAT1 FAM171A1 PM20D2 TRPM8 TFF3 FERMT1 ZNF703 CHODL DBF4 ULBP3 FSCN1 ARSG PIF1 VSTM5 SMIM14 LDHB USP6NL MSLN GTSE1 ANKLE1 CKS1B MAPK4 CDC45 TTYH1 CPA4 SH3GL3 DEGS2 CHST4 NOSTRIN ABAT GRB7 CMTM7 RASD2 ANKRA2 ESYT3 IL34 RAD54L LRP8 MIEN1

Column: 41540_2021_169_MOESM8_ESM.xlsx-RankedTFs_PAM50_InPheRNo-Unnamed_0
Caption: to be involved in different subtypes of BRCA (see Supplementary Methods and Supplementary Data **7**)  Supplementary Data 7
Genes (180): PATZ1 ZNF620 BACH2 PRDM4 DMBX1 HMGB3 ZNF74 E2F8 HMGA1 IRX1 ELK4 POU5F1 SOX9 ETV4 RCOR2 ZNF492 PPARA MLXIP BCL11A ETS2 PROX1 TBX3 ZSCAN2 FOXL1 ZNF121 TCF7L2 NSD2 NFIC CERS4 ELF1 ZNF341 OTX1 ZNF688 SOX11 RARA OSR1 SNAI1 CERS6 HSF2 GATA2 RREB1 RORC E2F3 ZBTB7B E2F2 FOXP1 NFATC4 E2F4 MNT ZNF19 TFDP1 NPAS1 SOX30 ZNF740 NFAT5 ALX4 EMX1 TULP3 FOXA1 FOXG1 SP110 HLF ZNF22 ZNF454 ZNF467 ZNF442 GLI3 PGR ZNF487 TERF1 CREB3L4 ZNF763 E2F5 BMAL2 BARX1 PLAGL2 ZIC1 PAX5 TP63 ZNF793 SOX6 GLI1 SOX8 ZBTB7A MYB AFF3 YBX3 OLIG1 SIX2 ZNF541 ETV6 HOXD8 ELF5 ZNF446 ZNF396 HHEX CREB3L1 STAT3 MYBL2 ZNF644 ZNF521 SALL1 GATA3 HMGB2 AR ZSCAN25 KLF11 AFF1 NFIL3 FOXC2 RELB ZNF24 NKX2-5 TBX19 ELK1 ZNF552 ZNF92 NFIX TCF7L1 MEOX1 TUB EN1 BHLHE40 MEF2D YBX1 VEZF1 ZNF7 ZNF319 ATF4 LHX2 FOXM1 NFIB ZFP69B GATAD1 ZNF516 ZNF292 NFE2L3 SPDEF E2F7 DNAJC2 IRX4 MYBL1 LMX1B ZNF391 TEAD2 CSDE1 MEOX2 HOXC13 DLX6 ZBTB2 NKX3-2 TRPS1 CEBPB POU6F2 FOSL1 CEBPG THAP10 PINX1 KLF5 RXRA CERS3 TFCP2L1 ZEB1 DMRT1 MSX2 GRHL1 ESR1 ZSCAN32 FOXP4 TRERF1 ZNF597 ZNF436 KDM5B IRF8 ZNF500 ZNF175 E2F1 SP6 HMGA2 FOXC1
